Paper: PMC9354579
Gene lists read by software from the paper's tables and supplementary files (Rummagene). Names were converted to human gene symbols, whatever the organism studied; row order is not kept.

Column: fimmu-13-935545.nxml--Degree
Caption: DMNC, eccentricity, radiality, and stress in the CytoHubba plugin were used to identify HGs. **Table 2**  The top 10 HGs as ranked in CytoHubbaC1QCCCR1CD163EGR2IL1BIL1RNMMP9RNASE1SIGLEC1TNF
Genes (10): C1QB C1QC CCR1 CD163 IL1B IL1RN MMP9 SIGLEC1 TNF VSIG4

Column: fimmu-13-935545.nxml--DMNC
Caption: DMNC, eccentricity, radiality, and stress in the CytoHubba plugin were used to identify HGs. **Table 2**  The top 10 HGs as ranked in CytoHubbaC1QCCCR1CD163EGR2IL1BIL1RNMMP9RNASE1SIGLEC1TNF
Genes (10): C1QB C1QC CCR1 CD163 CHI3L1 IL1RN MMP1 MMP9 SIGLEC1 VSIG4

Column: fimmu-13-935545.nxml--EcCentricity
Caption: DMNC, eccentricity, radiality, and stress in the CytoHubba plugin were used to identify HGs. **Table 2**  The top 10 HGs as ranked in CytoHubbaC1QCCCR1CD163EGR2IL1BIL1RNMMP9RNASE1SIGLEC1TNF
Genes (10): CCR1 CD163 CHI3L1 IL1B IL1RN MMP9 NCF4 RNASE1 SIGLEC1 TNF

Column: fimmu-13-935545.nxml--Radiality
Caption: DMNC, eccentricity, radiality, and stress in the CytoHubba plugin were used to identify HGs. **Table 2**  The top 10 HGs as ranked in CytoHubbaC1QCCCR1CD163EGR2IL1BIL1RNMMP9RNASE1SIGLEC1TNF
Genes (10): CCR1 CD163 CHI3L1 IL1B IL1RN MMP1 MMP9 RNASE1 SIGLEC1 TNF

Column: fimmu-13-935545.nxml--Stress
Caption: DMNC, eccentricity, radiality, and stress in the CytoHubba plugin were used to identify HGs. **Table 2**  The top 10 HGs as ranked in CytoHubbaC1QCCCR1CD163EGR2IL1BIL1RNMMP9RNASE1SIGLEC1TNF
Genes (10): C1QC CCR1 CD163 EGR2 IL1B IL1RN MMP9 RNASE1 SIGLEC1 TNF
